Paper: PMC7562821 (part 3 of 3)
Gene lists read by software from the paper's tables and supplementary files (Rummagene). Names were converted to human gene symbols, whatever the organism studied; row order is not kept.

Column: mmc7.xlsx-IFNA-Unnamed_0
Genes (138): ATP10A SLC15A3 GMPR IFIT1 RTP4 ADAR LAMP3 CEACAM1 NMI IL15RA CIMAP1B SAMHD1 TRIM14 UBE2L6 MX2 SAMD9 APOL2 IFITM3 SNAI1 OAS1 IFITM1 C1R PLAAT4 PARP10 IRF7 APOL6 HERC6 ISG15 USP18 RIGI C1S HLA-F BATF2 IFIH1 STAT2 SP140L XAF1 LAP3 DHX58 NLRC5 TRANK1 GBP3 ACE2 IFIT3 NCAPH2 DTX3L IFI35 UBA7 OAS3 ETV7 CA9 PARP9 GBP4 HELZ2 SIDT1 DDX60L PLSCR1 BST2 IFITM2 RASD1 PLEKHA4 TNFSF10 HSH2D LGALS9 TYMP PARP12 LGALS3BP RASGRP3 HES4 IRF9 BTC SAMD9L TLR3 IFI44L PARP14 APOBEC3G TNFSF13B IFI27 STAT1 PSMB8 TRIM69 OGFR SLC1A1 SP110 SP100 PTPN5 IFI16 APOL3 NEURL3 CXCL11 RSAD2 BTN3A1 CXCL10 IFI6 ARC EIF2AK2 SECTM1 FBXO6 ZC3HAV1 ISG20 IFIT5 APOL1 KLHDC7B LMO2 OASL OAS2 LY6E CYP2J2 SLFN12 PLAAT2 THEMIS2 OR10S1 FYB1 TRIM5 HERC5 GBP1 TRIM21 IFIT2 UNC93B1 PNPT1 IL15 CMPK2 EPSTI1 ZNFX1 STARD5 TRIM22 MLKL GIMAP2 PSMB9 PML TAP1 SHFL TDRD7 IFI44 IRF1 MX1 PHF11 DDX60

Column: mmc7.xlsx-IL17A_TNF-Unnamed_0
Genes (1558): IGFBP4 ACP3 APOB HYAL4 TNFSF15 WNT10A SSPN SLC12A7 C10orf67 S1PR1 MUC15 SH3PXD2B ABTB2 CCK ID3 ENKUR ENDOG MGP ADAD2 MKX B3GNT7 PDGFRL KCNE4 ANKRD1 UXS1 HCAR3 S100A7A TMEM52B RIPOR3 FEZ1 CSF1 HRNR FAM171B CD47 PPP4R4 POU3F1 CAMK2N2 RNF175 FXYD6 POU5F1 PIP4P2 LRFN1 DPYSL2 SLC4A4 NTRK2 PPP1R36 AANAT FBXO32 DDIT3 CASP7 SLC6A11 TMCC2 NPR1 SLITRK6 AFAP1L2 APOL6 RIPOR2 TMEM106A GAL3ST2 KCNH3 SERPINA5 HHIP GCNT4 PTPRR C1R SERPINE2 SERPINA1 LRRC38 RAB39B AKAP12 KIT KCNJ12 PTPRJ HOXA10 ADORA2B NEURL1 CYP1A2 VXN L3MBTL4 ADGRF3 SBNO2 CNBD2 RAP1GAP CCDC51 CXCL8 TNIP1 SLC6A7 NEU2 PDE2A SPTSSB SMAD1 SLITRK5 ODAD4 PTK2B MAP2K6 SPRR2G CLDN14 SEMA6D SDR16C5 SUSD6 STAT5A SLC9A8 LCE3D PCDHAC2 USP54 SULF1 LCP1 LRAT ERO1A EBI3 NPBWR1 NDP CBR3 G0S2 SIGLEC9 EPN3 C1QL1 PIWIL1 ZMYND10 SMIM10L2A GXYLT2 LST1 KLHL30 C1QTNF2 SUSD2 LAMC2 MCF2L ZNF608 TFRC SOX7 PDE8A LYPD1 NPAS1 SLC25A28 CILP2 UGDH GAST KLK4 ZNF469 SFMBT2 GOLGA7B FBXW12 TNFSF10 PPARD MT1H JCAD FBXW10B SLCO5A1 KRT81 AQP6 SOD2 ODAD1 APCDD1 PPIF ARSF PEDS1 IL4R RGSL1 ABCA12 HOATZ KLHL4 LGI3 GFPT2 TNNI2 FAM153A NAP1L3 CXCL2 RTP4 WWC1 WNT7B NAB1 VPS37D VSIR OAS3 UBTD2 CCR3 CA12 ENDOU CCN5 HES7 CHST11 FFAR2 SLC40A1 NCK1 PRR7 SLC8A1 GLCCI1 MYCBPAP PDGFB RASSF9 MMP28 OAF SLC19A3 KLHL38 SLC8B1 FOXJ1 HOXA5 SV2C LRP1B RASSF3 EFHD2 UGT8 CHRNB2 VNN2 TP63 ADRA1B PPARG SLCO4A1 NOG ALOX5AP PSRC1 PRMT8 SLC18B1 FLG2 DCHS2 HAND1 ID4 SLC11A2 TMPRSS3 CXCL6 ADGRF1 ELAVL2 ADAM11 FAM13C XAF1 SAMD9L FAM47E N4BP1 DBP RASGEF1B ESM1 ASTN1 RASGRP1 SPMIP8 MMD LDLRAD2 ACTA1 HES5 SLC2A6 TRABD2A LACTB NUAK1 POU2F2 SLC43A1 N4BP3 ZNF217 TP73 GLIPR2 NAMPT SPMAP2 KCNC4 ECE1 CEP126 SLFN5 CCDC134 ITGA2 C2CD4A CDK15 CNGA4 B4GALT5 INHBB ODAD3 GBX2 ZMYND8 NYAP1 PLAT ERAP2 TSKU CCNP KCNS3 TGFB3 CCDC170 MINPP1 MLC1 SPOCK2 FGF2 IFIT2 IL20 DNALI1 OR1F1 RP1 SLC2A10 PDGFRA IL36G APOL3 TRPM8 SLC8A3 FPR1 KLHL13 JAG2 ITGAM PIPOX GBP5 DTX2 RPTN CNGB1 SLC52A1 ERAP1 RGS14 MPZL2 PGLYRP3 B4GALT1 AREG CARHSP1 BAHCC1 MEOX1 RASL10B MAOB H1-3 LMO1 LCA5 RAB24 MAF SAMD15 RASSF5 BMP2 TOGARAM2 TRIM69 TRPM6 MMP10 CNKSR2 FOXP1 LRG1 NFAM1 DEFB4A CA3 SVIL PSMB10 PABPC4L FAM181B KIAA1958 ASPA KLHL3 OLR1 MAP2K3 ACTL10 RGMA RIBC2 ASPNAT CFTR GJB2 IL7 TRAF1 GPR68 TNIP3 DNAI7 PROC NCDN CYP3A5 HSD17B2 TMEM132A SACK1A C3 RET EPHA2 SPRR2D TTC36 KYNU TMEM151A MYO1B OOEP STAC2 C15orf62 CFLAR PIK3R3 PIK3C2B KRT15 TMEFF1 CLDN23 YPEL4 GIMAP2 ORAI3 NFKBIZ SLC28A3 PAQR7 ZNF214 TRPV3 AVPI1 APOL2 ZNF878 OTOP3 RFX5 ERICH2 CXCL10 CA9 OGDHL TPPP3 IGFLR1 NINJ1 FGF14 DHRS3 CMYA5 CACNA2D4 PTPN12 ZNFX1 IL36RN ODC1 SHE NOVA2 GLRB TCHHL1 CACNA2D2 KRT33B PKD1L2 PLEK2 RAB8B ANK1 SLC15A1 PPARGC1A TRAF3IP2 PTHLH CFAP92 CABLES1 CAB39 PCDH18 GUCY1A1 DLL3 RAB42 PTAFR CYLD HSPB6 KLHL41 LURAP1L EREG SLC9A7 SKIDA1 QPCT AFAP1 S100A9 HSPG2 SLC7A2 CXCL16 ICAM1 IL17RE BAG2 TXNIP MAP3K8 CRYBB3 GADD45A SKIL PRICKLE1 ATP1B1 SYT17 NALF2 FGD6 KITLG UBE2H NT5C2 SPAG8 TAFA3 COL6A6 WDR17 TMEM92 NLGN4X KIF13B RND1 ANOS1 CCL26 EID2B TNFRSF13C SOX2 HBEGF DNAJC22 ZNF267 GLUL SLCO2B1 ASTL IER3 GBP6 TTC34 CD248 ROBO4 WTAP ALAS1 IL36B HAS1 RASL11B FIGN SLC39A14 PAOX KLF7 DOC2B HIVEP1 NKX2-8 SCNN1D MAP6D1 ADAMTS9 TEX101 TRIB2 CSTB NNMT CAMK2A IRF1 MARCKSL1 LGALS4 ZDHHC14 SPC24 HOXD11 PLCB2 HIVEP2 C1QTNF1 COL1A1 VIT TRANK1 SP140L STK38L MARCKS MUC3A COL27A1 SOSTDC1 CCDC24 IL36A CYTH4 TMEM171 SLC25A37 SQOR PDF H2BC26 NFKB2 SLFN12L TLR2 TRIM16 TNNC1 KCNJ13 CYP2W1 RAPGEF3 PSTPIP2 CTSS CXCL3 DNER RBM46 C1orf226 KRT33A NAPSA CDC6 CES3 IKZF1 NEURL3 CYGB CACNA1G EHD1 ITPRID1 HOGA1 CFD STC1 GABRE RIN1 HS6ST3 BCL2A1 HPDL HAPLN3 APOL1 OTUD1 CACHD1 ERN1 NEURL1B TRAF3IP3 IL6ST CXCL5 PBX4 PLEKHA6 CPNE5 WNT4 LCE3A DUSP16 SYT16 EMX1 TBC1D2B IL23A SOX6 LOX CACNB4 CHIT1 SRSF12 AKR1B10 DLX4 PNRC1 KCNMB3 NFATC1 LUM IFNGR1 NOS2 ELF3 LIMCH1 KCNK5 EOMES NPHS1 TNFAIP6 GNB3 BCAS1 SLC30A10 FOXO6 FAM50B PLSCR1 CCL2 CA2 CTSC TPRA1 TMPRSS6 KAZALD1 ZDHHC13 FOXE1 CD3E GDF5 ACVR1C PTP4A3 PANX1 SERPINA3 HEPHL1 PRR36 RHBDL2 IL1B CACNG4 RARRES1 DENND2B REN SMAD3 EPOP CPEB2 LRRC2 GPC5 CDKN2B CAMK1 PCDH9 S100A12 CEP112 GPR55 P2RY1 FZD1 LMO2 AMPD3 GJB6 CX3CL1 LRATD1 ISL1 SLC46A1 SLC7A9 MMP19 NES ONECUT3 TRIM21 LDLRAD4 ZMYND15 RGS4 SLC38A3 EPSTI1 BTBD19 ADAM12 DNAH11 EFNA1 SYNPO2L BGLAP AOAH SLC15A3 ADGRD2 ACOX1 CD8A KREMEN2 EDN1 LRFN2 HSPA12A CCDC8 TSPAN2 NFKBIE CEACAM1 RELB IDH3A PARP14 IL2RG TRIM2 PLEKHG7 SPATA31G1 RASSF4 GPR150 ACP7 PIANP SERTAD2 HLA-F ETV5 PDK4 RAB40C RASGRP2 CSF2RB FBXO27 SLMAP TRIM25 CDCA7 RASGRP3 MMP7 ALPK3 MGAT5B TRAF3 PTGER2 HLA-E CFB KRTAP1-5 FGF9 RGS2 GPD2 FCGR3B MMP13 DDX60 SH3TC2 RUNX2 SLC9A2 SHISA7 GJD3 AKR1B15 SLC13A5 SPNS2 RAB33A FBXO24 KCNK15 OSR2 CAMP KRT4 SLC39A8 LRCH2 SOCS3 CYP1A1 ODAPH SERPINB1 BMPER KLRG2 KPLCE SCARA3 CNTNAP2 PIK3IP1 MAGEB17 SGSM1 TGFBR3 TFAP2B KIF26A MIDEAS ZNF488 NRG2 PML IL15RA PWWP3B HLX GBP2 HELZ2 EPHB2 TRAF2 APOBEC3A ETV7 DDX60L SPRR2A LIPK APCDD1L ZNF319 FLT1 ALPK2 OR10AC1 PHF24 ZDHHC21 FAM110B ARHGAP6 ITSN2 SH2D1B ABCA5 TAT ADRA1D GNA15 SPX TEX12 NEDD9 DNAH17 CXCL1 INHBA PADI3 AKR1B1 C2CD4D SYTL5 UNC5A NR2F2 CEACAM19 KCND3 NPFFR1 SH2D7 CCR10 BEST4 AQP11 PAX8 MEFV IKBKE KLHL5 PDE9A BDKRB2 SLC44A4 GCH1 TGFBR3L PRND CHST8 PDE4B COL12A1 CLIC6 EPHX3 CSF2 ALDH1A3 AXIN2 PRSS35 LZTS1 B4GAT1 KLF2 MREG PADI1 PLA2G4C HMGCS2 GSX2 KCNJ2 MYO1E BMP6 MTCL2 SPATA31F1 PLA2G2F CDC42EP1 BCL3 CES5A TRIM47 PSMA6 FAM3D GPX8 ARHGAP31 MNX1 NFKBIA PPP1R3G DAPP1 PRPH2 CLDN5 FAM107B KCTD15 TMEM221 NCALD MYOCD AARD GPR27 OR10S1 CDHR4 WDR88 TRIM36 ACADL RFLNA CREB1 OSMR WFDC3 COL22A1 BBC3 OAS2 ANKK1 ABCA9 ADAMTS19 MSC PTGS1 MCHR1 SH2D3C PGLYRP2 APOL4 CASP10 TMEM160 PLAUR IFFO1 CD70 ETS1 TPST1 STUM ESAM KIF3C MAP1A SYBU GALNT15 ARHGEF28 MESP1 MAFF VNN1 CDC25B BAMBI F2RL2 MRGPRX4 SAMD13 EPHA4 HOXA6 BTG2 SCG5 IL13RA2 TREX2 ALOX12B PLA2G4E FREM1 IKZF3 KCNN3 MAN1C1 TMPRSS11D IL15 SLC37A1 SLC26A9 PGCKA1 CCR2 FHIP1A RAC2 HOXA4 CRISPLD2 TIMP3 PLA2G4D CASP5 BPGM SLC16A5 NMU ATP12A RNF152 TFAP2E ELOVL2 MPHOSPH6 VSTM5 POU2F3 STEAP4 RASGEF1C GIPR ADH7 OPTN PARP12 PRRX2 PI3 FHDC1 RHCG CAMK1G FAT4 FRMD6 SAA1 SH3RF2 SERPINB4 SPRR2B IL4I1 TAPBPL CD200 SACK1C ATXN1 DUSP2 HRH2 ATP2A3 SMPD1 NMB TNF MAST4 DHX58 SCN1B SOX12 DPP4 DNAJB6 NANOS1 IFI44 SOX18 CGNL1 S100A7 IRF2 ARL4C EGLN3 GCOM1 FABP7 ACAN SLC7A7 STARD5 CHRNA3 TAPBP SHMT1 SAT1 PHACTR3 GBP3 P3H2 S100A8 DEPTOR SLC1A6 NAB2 BOC CDX1 ARC MYCL GRHL3 HOXB6 PTGES LAYN MCAM SLC47A2 HSPA6 TSPAN12 ANKRD30B SNCAIP BID MYH3 ZP4 HOXA11 FSTL4 ENC1 RELT F2R MAK ZC2HC1C LTB VAV3 TMC8 KIRREL1 MORC3 BNIP5 PRICKLE2 AMTN ROS1 FZD2 PNMA8B PRCD SAMSN1 PCDH19 TMEM165 PLCG2 DSG4 ADAMTS7 ITGAV ST3GAL1 GPRC5B ADGRE5 FNDC3B KLF15 RHOV RCOR2 GLI1 DRAM1 TICRR H2AC21 C11orf96 UNC13A RAB40A ANKLE2 SHISAL1 CD83 GM2A TYMP CCNA1 DAPK1 PDZD7 HES4 ARHGEF38 GJA3 FBXO16 SYNGR3 SPTLC3 TEDC2 HS3ST6 STX11 PTPRO HRK CDCP1 SPEF1 MITF TNFSF18 SALL4 FGF21 LRRC32 ABAT HIVEP3 CA8 TNC SCNN1G KCNB1 BHLHE41 TNFRSF11B CHP2 SERPINA10 RASSF10 TMPRSS11A ZSWIM4 LRRC55 CEMIP2 ABCA6 NWD1 SCN2A GPER1 THBD TRPV6 TYSND1 FUT2 DLX6 NT5DC4 SRGN C5AR2 IL6 RNF207 PIK3R5 LRRC75B PRLR HERC6 GABRA2 BDKRB1 ADAMTS15 TICAM1 SLC30A4-AS1 IL7R PRB1 FES TWIST1 TLR1 PRKD3 BIK IGSF23 IFIT3 LGR6 GRIK1 AADAC LYL1 GATM PLEKHF1 C3orf52 IRS1 KLK9 KRT38 H1-6 SLITRK4 ZC3H12C FAXDC2 TSC22D3 SOST CYP1B1 MMP9 SPRR4 TUBD1 FAM149A ARHGAP28 WFDC2 ACKR4 PGC ASCL5 WFIKKN1 SLC16A14 HCAR2 SLC43A3 MEIS2 PLAU GBP4 SOCS2 FIBIN SEMA3C EVA1A ASB2 AADAT REL DMBT1 NAV3 GPR37L1 PMEPA1 NANOS3 CIMAP1B BDNF SLC5A1 IRF6 MANEAL SH2D2A ANO1 VHL NHLH2 GPR3 PARM1 SMCO2 TMEM139 USP43 PAQR5 LGALS2 SLCO3A1 GLS2 CERKL CH25H SCN9A NCF2 ADAM8 ARL4D NHLH1 C1orf74 PTPRH ZBED2 KCTD8 CCDC169 TNFAIP2 UBXN10 ELK3 FAM20A PRSS53 C5orf46 PDZRN3 BCL2L10 AADACL2 GATA3 SQSTM1 SLC7A4 SPTBN4 RORC NOD2 PITX3 APLN PRB2 LONRF2 RTN4RL1 SEMA7A F12 RCSD1 STING1 SALL2 SHF PBX1 NPW AR LY6G6C RAB31 IRAK3 NKX3-1 JADE1 MTSS2 PHACTR1 ETV1 HTR1B STC2 HLA-B ABCA10 BARX2 FMO2 IL17C FBLN2 DOCK10 ITGB6 CRTAM ACP5 LSS SLC2A12 SESTD1 RAB36 FERMT1 SLC6A14 CRACDL PRKG2 CSRNP3 STOML1 LRRC45 ABCB6 BTG3 BIRC3 PREX1 HDAC9 KIAA1755 GALNT13 TRIL KLHDC7B HTR1D ZNF385C SLC16A9 HSPB8 RAET1E SERPINB3 SGK1 LCN2 MGAM2 MMP1 STAMBPL1 LYN DACT2 OLFML2A TNFSF4 PMAIP1 DENND3 IFIH1 LRRN4CL APOBEC3G CLDN3 C3orf18 UBE2F ATRNL1 IRAG1 CHN2 SCARA5 INSL4 SERPINA6 ZNF239 APOBEC3B APAF1 ATP6V0D2 C1QTNF6 KCNK10 CALB1 TNFRSF9 ZNF114 OLFM1 WNT16 PAX9 NCAPH2 SERPINB10 ADAMTS4 RFESD AADACL3 NMI JAK1 GTF2H4 IFNGR2 CYP7B1 SPRR2E ALOX15B SERPINA4 ETV6 LACC1 GSAP SGPP2 CER1 SMTN FLNC WNT7A ANKFN1 USB1 SYT7 PTGES2 IL1A DUSP8 CHI3L2 E2F2 STYK1 NFKB1 NGF AHSG KY ST6GAL2 CD34 XCR1 GBP1 ZIC2 WNK2 CALCB CES1 PHOSPHO1 SPOCK1 MAST1 ZC3H11D CCL5 NEIL3 KDM6B ANGPTL2 PRMT2IP ARHGEF37 ICOSLG CNTRL IRAG2 TGM2 FAM78B ARHGAP17 SUSD3 SMTNL1 PALMD SLC5A5 ANKRD33B UNC5B MYOM3 ST8SIA4 MYO1G NCOR2 SERPINA9 ACOXL BMAL2 PTPRB C2orf81 MYO10 TMEM121 TNFAIP8 RND3 DNAH7 NCF4 EXOC3L4 CECR2 STRA6 SOX21 ZG16B SAXO6 NXT2 PDPN CANT1 CALHM5 SLC2A14 RGS9BP KCP SMAD9 TMPRSS2 OAS1 SYNPO PHYHIP P2RY6 CDH16 MMP12 VGF DENND2A SH3BP2 CLIC2 LPXN LRRC4 PLAC8 GPR39 CSF3 DEPP1 FABP6 EHF IL20RA HRH3 PTX3 LIF VSIG2 SPRR2F GAL3ST4 TCF4 CEACAM6 XK GRIN2A FBP1 B4GALNT2 C10orf90 PDE7A PDGFRB DLC1 FAM90A1 CXCR4 MT2A NOS1AP PPP1R14A LTB4R ZC3H12A TNFAIP3 AQP5 C8G NPR3 EFCC1 ARL4A CYP2S1 CLEC7A NID2 NTN1 VASH2 PSMB9 MAP3K14 CCL20 CD96 ENTHD1 TMEM88 GLCE ASPN PTGER3 IL19 RHBDF2 TMEM108 LMNB1 PELI2 NICOL1 DLK2 IFI35 C1QL2 HLA-DQA1 SAA2 TIGD4 MAN1A1 MSI1 RGCC RTKN2 IRAK2 DKK1 ANKUB1 TAP1 NKPD1 TRIM6 DSE TTC9 ELFN2 EPHB6 DNAAF4 C8orf74 KMO FRK IL1RN ENGASE IGF2 VSIG10 TGFA PNMA8A CITED2 SCUBE3 CMPK2 IL24 SOX4 IGFBP3 LITAF CYP27B1 MPP2 IFNAR2 SDC4 MAOA KHK MX2 SLC27A3 GUCY1A2 DTX3L ANKRD7 RNASE1 PRSS23 BCL11A ZNF467 SLC30A2 LRRN1 SLC41A2 B3GALNT1 FA2H CCR7 MB DDR1 RBFOX3 IGFL4 FLG C1S PRSS22 CXCL11 CDKN2C PPARGC1B NR3C2 PPP1R1B MPIG6B PGLYRP4 LTB4R2 FYB1 COXFA4L3 EHD3 TFAP4 SOCS1 CRABP2 PRICKLE4 SAV1 PLEKHG4B MRGPRX3 INAVA RNF19B PDZK1IP1 TRAM1L1 DYDC2 ZNF395 TNFRSF1B CYB5R2 XYLT1 ALDH3A2 TOX2 CYP24A1 DNAH8 CD82 TGM1 PRDM1 PDE6B TPPP MTSS1 NRROS CLEC2D IL32 VEZT GALNT12 RHOU
